Paper: PMC12465874
Gene lists read by software from the paper's tables and supplementary files (Rummagene). Names were converted to human gene symbols, whatever the organism studied; row order is not kept.

Column: 12882_2025_4438_MOESM3_ESM.pdf-0-Gene
Genes (5): TLR2, TLR4, NLRP3, IL10, SAA1
